Paper: PMC3439894
Gene lists read by software from the paper's tables and supplementary files (Rummagene). Names were converted to human gene symbols, whatever the organism studied; row order is not kept.

Column: gks501.nxml--TF
Caption: according to the percentage of the binding sites that is associated with interacting loci (**Table 1**)  Percentage of binding site associated with chromatin interactionHEY1RFX3SETDB1BDP1ZNF274POL3NFATC1BRF2BRF1
Genes (7): CTCF, RAD21, REST, SIX5, SMARCA4, USF1, ZNF263

Column: gks501.nxml--TF_1
Genes (6): E2F4, EGR1, GATA1, GATA2, MAX, TAF1

Column: gks501.nxml--TF_2
Genes (7): ATF3, E2F6, JUND, NFYB, NR2C2, SRF, YY1

Column: gks501.nxml--TF_3
Genes (9): GTF2B, GTF3C1, NELFE, NFE2, NFYA, POLR3A, SIRT6, SMARCB1, XRCC4

Column: gks501.nxml--TF_4
Genes (8): BDP1, BRF1, BRF2, HEY1, NFATC1, RFX3, SETDB1, ZNF274
